Paper: PMC8357513
Gene lists read by software from the paper's tables and supplementary files (Rummagene). Names were converted to human gene symbols, whatever the organism studied; row order is not kept.

Column: JO2021-8875424.nxml--Gene
Caption: the comparative CT method (ΔΔCT). The primers used in the study are listed in **Table 1**  The primers in qPCRMETTL3METTL14RBM15WTAPVIRMAFTOALKBHMST1MST2LATS1LATS2YAP1TAZTEADGAPDH
Genes (13): MST1 METTL14 RBM15 LATS2 WTAP YAP1 STK3 FTO VIRMA ALKBH1 METTL3 LATS1 GAPDH
